Paper: PMC10797317
Gene lists read by software from the paper's tables and supplementary files (Rummagene). Names were converted to human gene symbols, whatever the organism studied; row order is not kept.

Column: Supplementary_Data2.pdf-0-Gene_name
Genes (29): AIFM3, ANXA2, COL1A1, COL3A1, COL4A1, COL4A2, CPNE6, DOC2A, ESM1, FBLIM1, GABRG1, GJB6, HPCAL4, IFI30, LOXL2, MMP9, OGDHL, PACSIN1, PHYHIP, PLAU, PRKCG, PTX3, RAB3A, SERPINH1, SLC1A2, STC1, TGFBI, TWIST1, VWA5B2

Column: Supplementary_Data2.pdf-1-PPP2R2C
Genes (29): ADAM12, CACNG3, CELF4, CHRM1, COL1A2, COL5A1, COL6A2, CPLX2, DDN, GRIN1, KIF5A, MELK, MMP14, NEUROD6, NTSR2, PPP4R4, RASAL1, SLC12A5, SLC6A7, SLC8A2, SOHLH1, SPX, SYN1, SYN2, SYNPR, TMEM130, TMEM151B, TNFRSF12A, TREM1

Column: Supplementary_Data2.pdf-2-SRPX2
Genes (30): CABP1, CACNA1B, CALY, CAMK2A, CKMT1B, DLGAP5, GABRA1, IBSP, KCNJ4, KCNT1, KLK7, LIF, LUM, MPPED1, NECAB2, NEFM, NPM2, RASGRF1, RRM2, SERPINI1, SLC6A17, SNAP25, SNCB, SNCG, SRRM4, SULT4A1, SYT1, SYT5, TNNT2, WSCD2

Column: Supplementary_Data2.pdf-3-SOCS3
Genes (30): ADARB2, CBLN2, CCK, CHD5, CKMT1A, CLEC2L, COL6A3, CRYM, GABRD, GABRG2, GAD2, HRH3, IGFBP2, IQSEC3, JPH3, KCNC2, KIF20A, LRTM2, MAL2, PPP1R1A, SLC17A7, SLC32A1, SPOCD1, SV2B, SYT13, SYT4, TBR1, UBE2C, UNC13C, VEGFA

Column: Supplementary_Data2.pdf-4-CHGA
Genes (30): ABCC3, AK5, ARHGDIG, ATP2B3, AURKB, BIRC5, CA9, CAMK1G, CDH18, GABRA5, GDA, GNG3, HCN1, HOXA10, HPCA, KCNIP2, MFAP2, MMP7, MYBL2, NEUROD2, NGB, PLA2G2A, PTPN5, SERPINE1, SH3GL2, SLC7A10, SNAP91, SST, SVOP, VSNL1

Column: Supplementary_Data2.pdf-5-ACTG2
Genes (30): ABCC8, CAMKV, CD163, CHGB, CPLX1, CREG2, EN1, FAM163B, FCGBP, FCGR2B, GABRB2, GALNT17, HOXA4, HOXA7, HOXD10, HOXD11, HOXD9, KCNV1, MAP7D2, MYT1L, NNMT, NRGN, OPALIN, POSTN, PVALB, RYR2, SLC30A3, ST8SIA3, TIMP1, VSTM2A

Column: Supplementary_Data2.pdf-6-SCRT1
Genes (29): ACTL6B, ANXA1, CD248, CHI3L1, CHI3L2, CRLF1, CXCL10, CXCL8, EMP3, FXYD7, GALNT13, HOXA5, INA, LTF, MOBP, NEFL, OCIAD2, PDPN, PHLDA2, PI3, PRLHR, S100A9, SAA1, SERPINA3, SPON2, SYCE1, TAGLN2, VASN, WIF1

Column: Supplementary_Data2.pdf-7-GPX8
Genes (30): CA3, CDC20, CHRNA9, CLEC5A, COL5A2, CRTAC1, CSMD3, CTHRC1, FMOD, G0S2, GRB14, HOXA3, HOXC10, HOXC6, HOXD13, IGF2BP2, IGF2BP3, IGFBP3, LOX, LOXL1, MCUB, OTP, PLAT, S100A4, SCG3, SHOX2, SMOC1, SPHKAP, TNFAIP6, TNR

Column: Supplementary_Data2.pdf-8-CALN1
Genes (30): ADM, AEBP1, AQP5, CACNG2, DES, DMRTA2, FABP5, GDF15, GPR17, HAND2, HOXB2, HOXB3, HPSE2, IL13RA2, LUZP2, MEOX2, MOXD1, NKX2-5, PCDH15, PDLIM4, RARRES2, RASL10A, RBP1, S100A8, SAA2, SERPINA5, SHD, SLC22A6, TMT1B, USH1C

Column: Supplementary_Data2.pdf-9-KLRC2
Genes (8): FXYD1, IGFN1, KCNS1, NNAT, SFRP2, SPMIP6, TAC3, VIPR2
